Paper: PMC6019216
Gene lists read by software from the paper's tables and supplementary files (Rummagene). Names were converted to human gene symbols, whatever the organism studied; row order is not kept.

Column: 12911_2018_Article_639.nxml--Unnamed_7
Caption: globally useful features. The top features according to average rank are displayed in Table **8**  The 10 top ranked features, averaged across all classes for Knowledge TypeC7L11ST3L5ST1C4D1ST5C5L-5
Genes (7): C5, C4A, DENND2B, MMP11, RPL14, C7, SDCBP

Column: 12911_2018_Article_639.nxml--Unnamed_11
Caption: globally useful features. The top features according to average rank are displayed in Table **8**  The 10 top ranked features, averaged across all classes for Knowledge TypeC7L11ST3L5ST1C4D1ST5C5L-5
Genes (6): C2, C4A, SDCBP, C7, C5, MMP11

Column: 12911_2018_Article_639.nxml--Feature
Caption: globally useful features. The top features according to average rank are displayed in Table **8**  The 10 top ranked features, averaged across all classes for Knowledge TypeC7L11ST3L5ST1C4D1ST5C5L-5
Genes (6): C4A, SDCBP, DENND2B, MMP11, C5, C7
